Paper: PMC12148598
Source: Rummagene, which extracts columns of genes from supplementary tables. Genes are given as human symbols even where the study used another organism, and not in the table's order.

Column: main.nxml-Table_2-Gene; mmc1.xlsx-Table_S5-Supplemental_Table_5_Case-control_association_analysis_between_pathogenic_variants_in_each_gene_and_breast_ovarian_cancer_risk_adjusted_for_age
Genes (26): MSH2 CHEK2 RAD51C BRCA2 SMAD4 MLH1 CDH1 BRCA1 CDKN2A ATM APC NF1 RAD51D PTEN NBN PMS2 BRIP1 BMPR1A MUTYH CDK4 EPCAM PALB2 TP53 MSH6 BARD1 STK11

Column: mmc1.xlsx-Table_S3-Supplemental_Table_3_Data_used_for_meta-analysis_of_germline_pathogenic_variants_and_breast_cancer_risk
Genes (11): PTEN CDH1 NBN NF1 ATM CHEK2 STK11 TP53 BRCA1 PALB2 BRCA2

Column: mmc1.xlsx-Table_S4-Supplemental_Table_4_Data_used_for_the_meta-analysis_of_germline_pathogenic_variants_and_ovarian_cancer_risk
Genes (8): MLH1 ATM PMS2 BRCA1 RAD51D BRCA2 MSH6 MSH2

Column: mmc1.xlsx-Table_S6-Unnamed_5
Genes (22): MSH2 BRCA2 NBN APC MLH1 PTEN BRIP1 BARD1 CHEK2 ATM PALB2 MUTYH PMS2 BRCA1 RAD51C EPCAM NF1 MSH6 CDH1 TP53 RAD51D STK11

Column: mmc1.xlsx-Table_S8-Supplemental_Table_8_Results_of_meta-analyses_conducted_for_breast_and_ovarian_cancers
Genes (13): RAD51D BRCA2 MSH6 CHEK2 MSH2 PALB2 NF1 PMS2 PTEN BRCA1 MLH1 TP53 ATM
